Paper: PMC7668098 (part 8 of 10)
Gene lists read by software from the paper's tables and supplementary files (Rummagene). Names were converted to human gene symbols, whatever the organism studied; row order is not kept.

Column: pnas.2011884117.sd10.xlsx-Ch_vs__Rh_DiffExpr__FC2_FDR05-Ch_DE_GABA
Genes (1528): NEFH SLC44A3 NOXA1 SYT17 CABP1 CPLX2 KCTD13 BMERB1 TMEM126B RSPO1 EIF5A2 CBR4 MYO1B ZNF66 MAX BRICD5 CAMKK2 CYP2E1 DRAP1 AP1S2 TMED9 NFYC PARP15 CCNA1 STX2 ACAD11 CYTH1 CDHR1 CXCL16 CALCOCO1 CD274 GATD1 ZNF461 DTX2 TRPV1 PRRX1 GCA C2orf80 KCNH7 ARAP1 REL TMEM63A PLCD1 APC2 MAMDC2 BRD3OS STEAP1 PPP1R3D NPPA CLSPN CREB3L1 SALL4 ECHDC2 YBEY CDC34 GLRX5 ISM1 REV3L EOLA2 ATP8B4 TCEAL3 LIMA1 GLUL TCEAL8 FBXO2 ELAVL3 ZNF260 TMEM209 ARHGEF28 SERPINB6 HMGB2 EEF2K LEPR PTMS KIF3C PTGDS TMEM141 GADL1 CARTPT GAS6 SKOR1 ZNF211 C1orf162 REC8 SLC7A6OS RPAP2 HEXIM2 AIFM2 HSPB3 COL23A1 OR2L8 RAD18 RABGGTA HYOU1 MOB3A KBTBD2 KIF17 AOX1 PI15 RSAD1 PCSK6 SCN11A DCAKD PTK7 FAM149B1 CTSH ZNF30 FZD5 SMIM8 NCBP2 EIF4A3 ERBB2 ST6GALNAC3 GLUD1 TSNARE1 RAB1B MYADM FAM50B ARLN RSPO4 STOML1 RASGEF1C MMP23B SNRNP70 CAPN13 BCO2 CYB5R3 PFN1 MON1B CAPN10 SERF2 SUOX SOHLH1 RAB10 IQCH SLC17A7 PAQR4 ZNF280A RASIP1 NUDT22 FBLN5 TCIRG1 CA11 COL26A1 UBXN10 CILP UQCRH N4BP3 DCHS2 H2BC5 NDFIP1 PAFAH1B2 CPQ PHETA1 STK25 GREB1 ERAL1 OSBPL1A FH ADAMTS7 CES3 PEA15 KIF20B CKMT2 C20orf96 SNRK GPRIN3 SUSD5 RNF187 JAK1 WNT5B SLC27A2 KCNN4 TMOD2 ABCG8 NR5A1 MYO5B AIFM3 MGLL SNRNP35 ISG15 UBE2L6 DUS1L PGRMC2 RHOV NQO1 CD24 PTTG1IP THEM4 TRPT1 GPC5 HSF2BP GSDMB LGALS3BP GLI4 ELP5 RAB8A CRAT ARMC5 TAF6 STMN1 SPATC1L NDUFS5 TSNAXIP1 LRFN5 PRR36 C1GALT1 GPR63 ARK2C CAPN1 IRAK2 IER5 NUP42 SMIM10L2B LRRC56 HS6ST1 CCDC85B POTEE MAST3 TNFSF18 NAP1L3 CDC25B SAMD14 SRI DNAH8 ADHFE1 OCEL1 IKBKE MEIG1 EFCAB6 PODXL RNF175 DHX34 GAP43 ZIC1 PSMG3 RABEPK BAALC DSE S100A6 HAGH COL28A1 USH2A TRIM58 CILP2 ZNG1A PEX2 RND3 CCNB1IP1 ARHGAP27 WDR59 TBC1D17 WDR53 MYH11 SHISA2 UCP3 FRA10AC1 PISD HS3ST4 FKBP2 RPL39L NPPC DTYMK YWHAQ CYCS CALN1 NEFM TMEM35A SERPINF1 ATP6V1C2 LRRC3 ZNF875 SUZ12 MEPE SLC38A11 SLC6A13 GSTO1 SEC22B AKR1B1 MSL1 UBXN11 MRPL10 TCEA3 HEMK2 COX7A2 SLC26A4 EMC2 TMSB10 ASB8 NR1H3 SCARA3 PTGES2 SLC9A2 ZCCHC12 ZDHHC4 BRF1 SYF2 SHROOM2 CMPK2 PCP4 SPATA20 SPRYD3 METTL24 ACAT2 HMGCS1 BAG4 TRIM35 RPS15 H3-3B CYP1A1 TSPYL4 FXYD7 HMCES DPP4 PDXK ENOX2 RASD1 DDT BASP1 PLAC8L1 IQCE DEPDC1 FYRD1 COIL RALB BRD9 KCNJ9 INCENP MOXD1 GAS2 MND1 GDF11 ANKRD7 SNCA COBLL1 ACAD9 PAIP2 ENTREP1 RSPH3 DNAH2 FKBP9 PFKL RTL8C PPP1R21 C2orf92 PRPS1 KCNA4 ING5 LDHA SYNPO ASPHD1 BPGM SPAG16 RTN4 SFR1 KNSTRN GLT8D2 HES1 HES4 VWA2 MRPS23 TMEM9 CAP1 VAPB NOX4 UBE2R2 TEX26 REEP5 B3GNT9 CEBPZOS PTMA RAB40A UPK3B MRNIP OTOGL SPMIP4 COPS7A PDZD4 CALM2 MYO3B ABAT ACP6 TLR2 B4GALT5 CCDC110 PNCK COXFA4L2 CCDC154 ATP10D TPBG CYB561 SELENOM DNASE1 ZCCHC3 MYOM2 RNF220 KCNA5 KCNN3 DNAJC21 RPUSD3 PTGES3L GNPTG DRAXIN TMEM234 ADCY7 RCN1 POLD2 C5 ATXN7L3 CCDC124 DNPH1 ARHGAP35 AKT2 TIMM10B EEF2KMT ZNF746 MATCAP1 TRIM5 KANK1 COX15 AMER3 ITGA8 MSR1 DDX19A PLA2R1 CKAP2 SLC5A12 NXN BBLN SEMA5B NCDN CDH22 PARVA PLEKHA2 DAW1 RGS11 ARFIP2 SOX4 NFIX RNASE1 ZNF714 CRHR2 RBM47 DRD3 YWHAG SH2D4B CIMIP2C GOLGA7B HMGCLL1 SLC12A1 PPTC7 KLF7 JHY FANCL COTL1 MYO3A PTGR1 PACS1 DIRAS3 TAFA4 STAT4 GHITM COA8 PIWIL4 MSTN ADAMTS1 HOOK2 SPRY3 HS1BP3 IGF2BP3 CFAP44 TMEM223 CALY LIG1 PPP1R9B BUD31 PIEZO1 SPHKAP FNIP2 MCM3 PARP16 BHLHE40 TLE5 PKD1L3 NUDT10 CTNNA1 DCT STXBP6 CNTN3 CRYAB JPH3 TMOD3 ZNF488 MTFR1 CBX4 ADAT1 EMC4 ADAMTS5 AHSA1 HMGB1 ACRBP RGN ATP5F1D NOB1 FHL3 CBX7 TNFAIP2 LGR5 SRFBP1 DLEC1 RFK CCDC137 SLC17A8 MAP9 FAM229B TMEM80 DDRGK1 FAM107B COL21A1 CCDC175 HEATR4 ZCWPW1 UROS SAT1 MYH3 ASAH2B NTAQ1 BEX4 EYS SMOX KCNAB2 CIMAP3 FAM227A LMO4 MAP3K19 ARHGAP19 RPL35 DNAH10 MLYCD KCNH6 NMT2 SLC12A8 FRZB ANXA4 ZNF703 LPXN H1-0 SORBS3 KCNG1 ANKDD1A CHGB NEUROD1 PINX1 ZCWPW2 MAPK8IP2 DIRAS2 FFAR4 WDR18 WIPI1 FLACC1 TRAM1L1 MCHR1 LMOD3 PERP ASS1 PRKD2 FBXO40 RPS23 EGFL7 PNMA8A MMS22L LRRIQ1 DNAH1 CDKL1 FUZ CCDC152 MTBP C1orf115 QTRT1 MT-ND1 CSTB ZNF780B ZNF396 RAB3A CALM1 DNAJC12 ZSWIM2 CCDC80 PRKAA2 PAH ADPRHL1 IQCN SVBP CRYL1 ACOT2 RPL26 C6orf141 DGUOK VPS4A NOS2 CIB2 RBP4 VTI1B NT5C BACE2 CYP26A1 PHLDA3 ASAP3 ZNF423 TCIM SPARCL1 BTG1 ZNF302 DHX58 THAP8 CAP2 RAB32 COLGALT2 IL17RC MT-CO1 CCDC3 MOSMO HRH3 ABRACL UGDH SMPD4 SYT10 CTF1 DCAF8L2 HAUS3 CXCL12 RPL31 DRC9 GAA PARD6A RAB36 SPAG17 NAAA B4GALNT3 CYBC1 WDR86 IGFBP5 TMEM254 RET DNAH11 OBSCN ITGA3 ARF1 IGF2BP2 SCNN1D HIGD2A C6orf118 TSR3 UPP1 VPS25 CFAP47 WBP2NL GTPBP6 ADAMTS19 QPCT MRPL23 UBLCP1 CX3CL1 UBE2Z RASSF2 HTATSF1 RFNG CROCC ANAPC16 TNFSF4 NDUFB5 LAMTOR4 GCDH SH3BGRL PRKRIP1 ZER1 OPN3 SPTAN1 SLC35A3 COG3 RNF11 ZNF253 SHD MAN1B1 WRAP73 WBP2 PDK2 MYC COPE SH2B2 DACH1 HCN2 MAGI3 PHGDH NLRP14 TPM4 RNF32 RPH3AL TRIM45 MAP1LC3B POMP SUSD2 TEN1 RPS27A BAIAP2L1 YARS1 LRRC1 RAB6B CCDC78 TRPV3 RPL15 TRO SCN9A LYSMD2 MLXIPL NOG MYO1C NUDT4 HARS1 HLA-C TMEM182 XRRA1 HSPA1L ACAA1 GPR179 FADS6 PET117 TTC7A ITGA1 DNAJC15 GINM1 LIMD2 TRPM2 MARCKS C22orf23 PXDNL POLR2J SYT2 COMMD8 FAM181B CCT5 NQO2 TTF2 RPS27 CRELD2 TEKT5 ARHGAP18 TBCCD1 AK9 MMP15 MTG1 GLTP ABCA12 RAC1 GXYLT2 LCN2 FAM162B MAP4K1 C11orf24 PPL BEX2 ASPDH TRIM36 GRINA PLA2G4B TMEM14C DZIP1L NUDT2 FBXW12 SLC29A3 GSPT1 VILL IBSP TIMP2 GRK3 NTPCR GFRA1 ZNF726 KCNN1 RAB21 GUCY1A1 HSD11B1L TEX13A EMX1 PARK7 ZMAT2 SLCO4C1 CBX1 ANXA7 OMA1 UQCRB BEX3 WARS1 NPNT ZNF692 TMEM50B UTP23 IRAG1 RIBC2 NOMO3 LHPP CECR2 CFAP184 CRYM SCART1 FCGBP ZDHHC17 MXRA7 TTC39A UROC1 GPSM2 TONSL ACOT13 CTH HAUS5 SMIM12 MRFAP1 C1orf216 SH3BP5 NAALADL1 MX1 INSIG1 MELTF ZNF496 GPHRB CACNG5 PDAP1 FDPS AAAS ALS2CL OSR1 POPDC2 IFIT1 BDH2 HTR1A DMC1 SPDYE16 B3GAT2 CMSS1 HPCA DMAC1 C1QTNF6 PYGL NDUFAF5 RENBP KAT5 FAM167A YJEFN3 C2CD4C PLSCR1 HMCN2 SOX12 RCAN2 RPL39 CLHC1 ZNF594 AR RNF168 MRAP2 OCM2 RPL18 RASGRP1 ATP6V0E2 FAAP20 PNPLA3 ADAMTSL2 OXCT1 TESC SORD RAD54L SOX2 TMEM51 GOLT1B WDR31 BFSP1 THUMPD1 PPP1R3G COL6A1 MYBPC1 PURA DNAJA4 TMEM230 DNAAF1 ACTR3C ABCB8 CUZD1 NEFL SLC25A46 WASHC3 NINJ1 DNAL4 CKS2 SIRPG MYH9 MORC2 SEMA3D KAT8 RAB37 PIK3R3 MAF1 RNF208 CNDP2 FAM174A CLTRN STPG1 LHFPL2 CEACAM19 PMVK POLN MAOB CCDC150 ZDHHC18 H2AX ZNF718 WDR73 CCDC81 ZNF362 STK36 HLA-B GRB2 PCTP OR2M7 TGM3 PDXP ZNF708 GABARAPL2 ABR PTGS2 DSCC1 GOLGA8Q B3GALT9 DHX16 DCAF13 EIF5A MYO1E SH3GL2 SBDS H1-4 SPATA25 PPARG CAMK1G SLC66A1 RAB3C CTXN2 ZBTB7A CBLN2 EHHADH PTPRH WDR91 TRPM3 ARL1 UBTD1 NELL2 ZSWIM9 TGM1 FAM217B EEF1AKMT3 CCDC158 CCND3 PTPN18 HMGA1 PRELID2 RECQL4 DBP GSN DYNLL1 MPO PRCP ANKLE1 BAHCC1 BTBD1 CYP26B1 ITGA7 RHOU MYCN DHCR7 ENOSF1 FTO CLMN TMEM151A SLC15A2 IGFBPL1 TIMM8B CASQ1 GPX4 CLYBL RCAN3 KMO TRPA1 C6orf163 FBXO15 CCR10 BAG3 LSP1 LMF1 FANCI ARL6IP1 CHAF1A KCNJ3 CEP19 CNKSR1 TEKT2 LAYN HAS1 MYB KIF7 ASIC3 MAPK15 GALR1 SULT1A1 NAPRT FBXL16 SRRM3 COL7A1 PSME2 TTLL6 IRF2BP1 ONECUT1 KXD1 BPHL TMEM160 PDLIM7 MEOX2 MYRFL SLC29A2 GLIPR1L2 CCDC146 THOC7 WNT2B COA7 NUDT7 RAI2 PTP4A3 PKNOX1 VPS33B NNAT SLC27A6 GYG2 RUSF1 DUSP28 COX17 TUBB4A SEMA3A EAF2 NEB EDIL3 KLF13 SMKR1 DCK NRGN CFAP161 ADAM20 PGM5 PCNT ZC3H8 LIN52 PHYKPL CD83 ZNF543 RPL36 DHX37 CD151 CCDC43 LRRIQ4 CST3 TMEM97 COX4I1 ADGRA3 HGFAC HSP90AB1 LRRC23 PWWP2B NDUFV1 VARS2 NINL YWHAH CPLANE2 NUAK1 DUSP8 CCZ1B DDX60L KLF8 ATP5IF1 ZNF793 CENPP PYROXD2 TAMALIN SERPING1 HOMER3 SEM1 IK TIGD6 MPRIP NUCKS1 GLDN RASSF4 BTD PKM H4C6 FAM163B PARP3 FLOT1 DUSP19 NUF2 ARX KCNQ4 SYCP2L RPS7 LYPD6 FLNC TGFBI ZNF585B EXOC6B LRRK1 SNF8 NPFFR2 STX7 ATG12 TRIM54 SPX DKK1 LOXL2 SPTBN5 MSANTD3 ZNF254 ZFHX2 TMEM218 VSTM2A FBXW5 AVIL TTLL9 EFCAB10 PTN SQSTM1 ZFP3 AKT3 PRKAR1A XKR8 MRPS30 YWHAE DNAH17 CCDC6 PTK2B ATP6V1E2 ZNF772 BET1 ATAD3B PLXND1 RAD50 FZD6 IMPG2 TMIE SAXO4 SPAG7 RAB11B MASTL NDUFB9 PITPNB ATIC SPAAR GDF10 DDIT3 NUCB1 FICD FGF17 C19orf25 DBF4B RAG1 MUC20 RPS25 GANC UBL5 RNF144B NUTM2F ZBBX MSMO1 SNAP25 NBPF19 LRRN3 TAS2R31 TSPAN9 RPL6 RIMBP3C GSAP NPTX1 TRIP11 OR2M4 PCNX4 POLE3 CD300A MTR TMEM200C ZGRF1 TBCA METTL14 PPM1H UQCR10 SLIT3 EIF1AX KIF15 TSPAN4 PAPPA2 THAP10 ERCC1 SLIT2 ANP32E MAP1B TPI1 NARF RAB1A LCNL1 COX7C ROR1 GUSB ARTN NRSN2 VXN LSM8 ZNF41 CFAP61 HELB RNF135 TP53I13 MCCC2 CCDC93 EPS8L2 CHN1 ATF7 ANKRD37 CHMP4B MRPS27 VPS45 GOLM1 EIF3CL SLITRK4 MYO15B WDR75 MCHR2 LRRN1 TESPA1 IL16 PRNP SNX33 TOM1 EFR3A TM2D3 PDPN C21orf58 CTSZ ODAD2 APOL2 ITGAX LARP6 PRDX1 TEX12 AVEN LRP2 ENY2 SCARA5 COA5 MED6 MDFIC NIBAN1 CRYZ OSTF1 HSPB8 ANKRD45 CIAO1 COMMD2 CHRNA4 AGFG2 ZP3 LIMK1 CEND1 CNOT8 SYCE1 FSD1 AKNA TOGARAM2 RRN3 RACK1 MRPS35 ENGASE ADAMTS13 BAAT PSMG2 SLC16A2 VWA5B1 MXD3 SMARCD3 ARHGAP24 MARCO TSPAN12 SIRT3 CNGA4 ADI1 SFRP2 ENDOV ZDHHC3 PRLHR NR4A2 DNAH7 DCTN6 MKRN2OS OPTN MERTK MAPK12 BIRC3 ZNF154 EPHX1 CREG2 CPNE7 SP140 VEPH1 CATSPERT NREP EFHD2 RFX8 FAM161A CTXN3 NECAB2 CRYGS DNAJC5G IL34 CCNDBP1 SKAP2 IL17RE CLEC2D CDR2 USP8 MTHFS LZTS3 SLC7A5 PILRA RAB17 TIFA CCDC102B COX7B BDH1 CPLX1 TSN RPAIN QRICH2 TRIQK RPL38 RTP5 ACOT12 RAP1GAP2 LRIG2 C3orf80 KITLG BEX5 LTBP4 MKNK1 PRKAA1 KCTD19 VSNL1 LDLRAD4 KAZN FBXO44 ANKRD16 SMIM10L2A DCDC2 PHYHIP PDHA1 SLC35G6 GNAZ LDB2 EID1 PHPT1 RAB3IP RASD2 SCRN3 TRIOBP STS DACH2 CPNE9 KIF11 CREBL2 SERP2 NSL1 FAM50A TAF13 SACK1H RCAN1 NCR3LG1 PSPH NOL3 GPD2 ABCC12 ANGPT1 AKR7A3 LMO3 PLCXD3 CEP128 ZNF552 DTX3 SDSL SPIDR SAMD9 GNG2 MCOLN3 DHFR HPS1 PTGDR PPP1R13L PARP2 CLIP3 TMEM74B TMED2 THSD7A MPND DSP ZRSR2 POM121C MLH1 PKD1L1 STAT6 TMEM101 ZDHHC21 STMN2 PCMT1 PROSER3 CD96 NIPSNAP3B MRO GLIS1 NAP1L5 B4GALNT1 GALNT8 JUND VPS26A MCOLN2 ZNF280B RPL28 MCM7 UQCRQ SNX12 IFNGR2 ARHGEF15 SERTM1 FGFRL1 FLT1 MEGF6 PHLDA1 MYL5 OTULINL TF RBMXL2 PNPLA6 NABP2 CCDC32 SH3BGRL2 SRP9 RNF152 CHST7 LY6E DRC10 CLCN1 LRRC38 PLAAT5 TRIM52 VEGFC LRTM3 HCN3 PICK1 PARP9 SKP1 ALDH1B1 ZIM2 MSANTD4 CD36 STX1A ZNF839 CCM2 HLA-F TMEM50A OXTR PDE6B PARPBP RBM6 USP27X ATP6V1F SMTNL2 DYNLT3 SERP1 TMX4 SIRPB1 OAS1 H4C4 KBTBD11 CASTOR2 ALDH9A1 YBX3 ZNF786 ITPR2 SFMBT2 MYO18B XKR9 RCBTB2 NRG1 L3HYPDH FAM110B POLE ZSWIM7 SMIM14 RAB3IL1 UBE2I ARPC1A COL18A1 ZBED5 EDNRA NEUROD2 KCNA7 CCDC40 MYL12B CCDC87 MKKS NGEF RBM11 ZNF662 FBXL12 CCDC14 PPP1R1A TBC1D13 PGPEP1L P2RX7 IPO5

Column: pnas.2011884117.sd10.xlsx-Ch_vs__Rh_DiffExpr__FC2_FDR05-Rh_DE_GABA
Genes (1613): SIRT4 PREX2 SCUBE1 GLI2 SCLT1 HNRNPDL CFAP43 TSSK4 NT5C2 OAS2 ZNF81 IFITM10 RAMP1 AURKB DDX50 MPEG1 ZSCAN2 BST1 NUDT8 ACSF2 DDO RPA3 FANCA LAPTM4A CD58 CYP20A1 ZIC5 SNTG2 CCNJL ASNSD1 ABCC10 STK38 RNF227 PCDH12 COL4A4 LRRC69 DOCK2 SINHCAF DSC2 CENPM LAMB4 ZNF227 MCCC1 IFNA6 HMGA2 FAM20A GPNMB TPRX1 HTR5A CCDC83 TLR4 MAPK13 UBA7 HEG1 PKIB SGK1 GNB3 IRAK3 ZNF354C SNRNP48 SP100 RAB34 POU3F3 AGBL1 CYP24A1 TTYH2 ANGPTL6 ISLR2 MFSD8 MTPAP SNRPG ATP4A CR1 CD300LD RBM44 KLK14 IL5 NEK3 RBM41 STK10 RASA2 PROM1 MMAA GRTP1 PASK ENDOU TTC6 DPH1 MRPL15 ARSD GNA12 CARD6 CHAC2 FBXO17 GLP1R CCDC97 SLC25A30 GSTM5 ARC POC5 SEMA3C POLH CYP2J2 TCF3 KLK1 GALNT15 LRCH1 METTL25B MPP3 TMEM186 ZWILCH HYDIN RMND1 SLX4IP ZSCAN9 RPS4Y1 IQCC FMOD TTC16 DCHS1 CC2D2B ST18 MTMR8 AFAP1L1 RFXANK MCEE NUDT13 AKAP19 CDH3 SUPT20H POLR3F EDARADD B3GNT2 SLC22A15 PLGRKT SRBD1 TRAFD1 SFRP1 SLC25A26 FGD2 SNX29 SRPK1 PAK6 ZNF691 NIT2 NIPAL4 BRAT1 ARHGAP28 ADAM8 PIGB XRCC4 VWC2 SLC43A1 GPX7 SLC30A3 NCAPH ZNF7 ENTPD7 CATIP ITGB4 NEDD1 CFAP74 TP63 DQX1 ADAMTSL4 ZNF780A C1orf74 SHISA7 PIP HEPH GRIK1 CYBA KDR USP40 RHBDD3 CNKSR3 DSN1 DENND6A MALT1 ITGA2 TMEM235 TRAF5 LAMA1 TBL1Y ODF2L NFATC2 SLC30A6 CD53 ADAMTS6 VAT1L RGS20 FKBP10 MOB3C GREM1 GPBAR1 MRPL39 WWC3 NEDD4 ZNF556 PLCD4 PLAU NUGGC CEP162 PGM2 COX18 PLN POLR1A ITPRIPL1 MTFR2 GAB3 ERV3-1 FUCA2 SLF2 EXO5 ASL FCRL3 ADAM15 KCNIP3 KCTD15 ARL6 ASB1 ARHGAP15 PM20D1 SNX31 F2RL1 DUSP11 LRMDA SLC25A40 PCDH18 CD163 PHKA1 NIM1K PDYN RGR TNFAIP3 NT5DC2 MMD2 NAGLU PLEKHF2 KCNS1 CAVIN4 DDR2 SLC4A2 DGKB LMAN1 DUT PPP1R8 BORA GPR61 SEC61A2 GPR34 FILIP1L SPIN2A GFUS PTPN6 FANCC ALS2 B3GALT4 LRRC43 AZU1 TSC2 ZNF14 GBP6 ERICH2 MYO19 REELD1 SLC7A6 SPAG4 TRAIP ZNF567 TM7SF2 GPAM SMYD4 TRIM38 SLC26A7 SIVA1 CLCN2 FOSB TMEM67 NAALADL2 COQ4 NGF HYI SLC2A12 CDK2 TSPAN11 ATP8B3 FECH TMEM176A ACTR5 SRRM5 PLXNB1 SNX9 SMTN MRC2 KBTBD12 CBX3 MKS1 GRP GNLY ACADS COL2A1 DECR1 TTC31 FAM114A1 PPP1R36 GBGT1 SLC22A17 EML5 ZNF440 DNAJC10 BTG4 ZNF699 CAPN6 FUOM MSANTD2 FANCM XYLB SLC25A43 CDH20 MRPL48 NSUN7 IL4I1 MYO16 CFAP157 ZFP90 JAML ERICH1 TTI2 CBY1 NANP IL6R MYBPC3 HAS3 COP1 SAMD15 SPDL1 EXPH5 SNX25 LOXL3 LEMD1 EXOSC5 TRIM72 MRPS25 RECQL WTIP SPESP1 TMEM221 NGDN CHCHD4 TSGA10 BICDL2 SIGLEC1 EFS TMTC2 CHRNA7 CAVIN1 RBM14 HFE EFHB PDLIM4 SPATA33 VWDE PTX4 ZFP37 NPAS4 PLEKHH2 SPATA19 ZNF611 L3MBTL4 GIMAP4 CD276 B4GALNT4 PIGX RPS6KB2 RBL1 MAP1LC3A CORT ELMOD2 TRPM6 TEX15 ADAMTS3 BARX2 CMC2 ADCY10 RHBDL1 NDUFA1 BNC2 SLC24A3 KIF26A ZFP30 HELLS ADAM19 PHF7 ALG11 PGAP1 DNAAF4 GPR37L1 NBEAL1 GALNT6 BMPER ZNF454 OGG1 EYA1 OSTC AAGAB KCNJ1 MANBA MED21 EMILIN1 EFEMP2 TACC2 TEDC1 ACSM3 NPAS3 STK32A GK PLXNB3 ERLEC1 ZFHX4 LIN7A RSPH10B ANKMY2 GREB1L UHRF2 VAX1 HACL2 EVC PTGS1 NKD2 TNFSF8 TTN TBC1D2B AK8 CLGN IL12RB2 GAS2L2 STYK1 HORMAD1 PSMG4 PTPRB CTNNAL1 WDR62 ZBTB32 FLRT2 PRP4K CPSF3 AGBL2 OSGIN1 STK3 RUFY2 ZNF219 PATL2 TEKTIP1 PECR MBTD1 TMC6 EFNA1 MROH7 C19orf44 PTCD2 OPRM1 PIGQ MFGE8 TRDN MOSPD1 ADAMTSL1 KLHL32 CXorf58 TLR6 C5AR1 THBS1 ABCG2 ABCA4 RTTN ZNF248 RGMA TTF1 MAGOH SNRPC ZNF181 CAV2 ZNF420 SLC7A4 ABCC4 LIPT1 TOP2A MED28 AEBP1 ADGRV1 PLK3 GFER BAIAP3 VSTM5 MAPKAPK3 ADGRF4 BRDT ARL10 ZNF19 SLC5A1 RSRP1 FILIP1 ARID3C PRDM6 FABP7 SCPEP1 CA4 PLD1 POLR3K CCBE1 GATAD1 BTN3A3 ADRA1B NOP16 CCT6B PHF19 METTL4 RBM24 KATNAL1 IGDCC4 CCDC157 NHSL1 ERO1B N4BP2 DCBLD1 PSMC3IP MTMR10 MRPL42 GKAP1 CPSF1 CHD1L PAOX KLHDC8B HNRNPLL AFG2A CNGA3 TNK1 TNIP3 PCDH17 ATL3 STAMBPL1 CEP78 IRF5 JTB GLRX2 NEK9 MAFK ZNF300 CDH9 YES1 COL9A3 SLC39A4 CKMT1B PDE8A STAB2 PHKG2 PLK1 SLC39A8 ZNF208 SHC4 MEGF11 FAIM ULBP3 NTHL1 FOXP3 RASGRP3 FCSK ACOX2 MAN2A1 BMP3 SLC12A4 CACNA1F CEP85 AGA SYCP3 IGSF10 TEC MMAB RBMS1 TTC27 HECTD3 MYO7B MYH7 DYNLT5 CEP112 THY1 WDR33 KIAA0930 GXYLT1 TXK PREX1 CFTR IFRD2 NCR1 PTPN14 PPIL3 CFAP210 ZNF45 UACA CACNG6 EPB41L4A TMEM106C CASP8 FBXW8 SLC22A3 TATDN3 OPLAH SLC35C1 CLP1 RPL9 ELOVL3 LRRC28 METTL16 B3GNT4 RAD9A NCKAP5 RETSAT ALG8 PLXDC1 TRIM21 GUCA1B ZNF586 C5orf34 NABP1 PLEKHA7 METRN REDIC1 CDKAL1 ACP2 ZNF445 CBX2 CABP5 SLC5A10 DRC8 SLC37A2 KLHL41 CD14 KPTN DNAH12 PRKAB1 CPS1 NPL EPHX3 SURF1 CFAP68 PPP1R14C MEIOB NR1I3 RASGEF1B ZNF518A COQ9 MYPN THAP6 GNG12 EMB XRCC1 LIN28B HGD DNAH6 SLC12A6 DSG2 ZSWIM5 ZNF627 PCDHGB5 BRMS1 DRC2 IFT38 USP36 ABCD2 ZNF236 HEMK1 LTBP1 TNC CENPK PRSS41 DECR2 FAM53A UNC13B WNT7B MOV10L1 FANCE RASL11A METRNL TTLL3 NETO2 CHST10 ABHD12B PEX12 FNTB PRMT2IP CDC14A ALPK3 SETSIP NPY1R ZNF224 PPT2 GZF1 FAM151B CNGB3 KMT5A KIAA2012 FOXM1 VAT1 CFAP53 CHTF18 OPHN1 VCL RPLP2 MASP1 TRIM63 PLD4 LPAR6 CENPC GINS1 VIM DENND2B SLC22A7 PLEKHD1 RIOX2 KLHL14 ANKRD23 ZBED8 RASSF9 LIAS SHROOM1 CCL25 MTHFD2L RACGAP1 PIGA PHOSPHO2 RILP ITGA11 MOSPD3 HHATL SLC35E2B DLK2 DUSP18 MED24 EGFR CHUK EFNB2 FADD LCN12 RASSF1 PSAT1 VIP MGAM CRABP2 GALNT3 MTERF4 SLC49A4 MXRA8 BLM CRYBG3 CNTNAP4 HINT2 LRAT DNAI7 GRIK2 TRMT61B ZNF619 GUCY2D RHOXF1 DOCK7 CFAP20DC HCN4 ITFG2 ZNF790 CHRM2 CAPN12 TNN PRKD3 RBKS ZNF85 CDH17 SIDT2 CCDC190 PQBP1 CKAP2L FRG1 SLC22A13 TEX261 ACOT11 IKBKG NOPCHAP1 LUC7L2 ZNF200 DPH6 RPGR STRADA AP3S2 CLNS1A RUMY1 PHLDB1 RBP3 PARS2 GEM CARD14 TNNT1 VWA3B FOXJ2 MED27 S100A14 PHF11 TH COL6A3 USP44 CAPN11 DYDC1 GLB1L CCNB3 VPS13B GHDC SSPN PPFIBP2 SLC9A9 PROS1 MEST PAMR1 SRD5A2 LTO1 MOB4 CCDC178 ZNF107 RIOK2 NELL1 DHODH KDM3A KLHL1 SOCS2 GSTM3 OVOL2 AGRN QTGAL DNAH9 TBC1D23 POMK SCN7A SLC1A3 FOS WNT9A SIMC1 DDA1 NUBPL PLD2 FREM2 ADAM17 ZNF217 TUBD1 NAIP TTC21A TMEM202 ODAD3 LVRN DHX35 SEC14L2 CORIN POF1B ABCD1 ZBTB49 GFM2 ZNF354B PPP2R1B ALPK2 HSD17B6 FMNL3 ZNF546 TRPM7 UTY ANKZF1 PHKB GJA1 DNAJC22 CDK11B ANKRD44 DDX20 UBAC1 SPAG6 AGPS ZUP1 TMEM82 METAP1D FAAP24 ACSBG1 FER1L5 PEX3 ATG10 ZFAND4 MEIS3 TMPRSS7 C6 ATRAID CYB5D1 SERPINB10 PDE10A RABL2B RPS21 BTBD16 CMTM1 SYNDIG1L ZW10 ESR1 TPP1 NDUFAF7 RGS3 MFSD11 MIXL1 CLMP LY6G5C SLC35D3 TMTC4 POP5 HEXB TNFAIP6 GOLGA6C EME1 DGKA UNC13C IL10RA ITGA6 LAMA3 DCLK3 RMI1 CCNT2 FAM53B DCDC2B USE1 FRMD4A ALKAL2 CORO6 SMIM30 EPSTI1 S1PR1 CTXND1 POFUT1 LRRCC1 UTF1 PRKG2 DTD2 DYDC2 COQ10A NFKBIZ ZNF680 BEND4 YDJC SLC39A12 ARL9 ST7L DACT1 ADGRF3 TP53INP1 GNG5 WDR55 FAM9B APOM PACRGL PARP4 SLC16A11 WFDC2 EEF1AKMT1 GTF3C2 PYGO1 PPP1R35 ANAPC4 WDR36 ZNF621 WDR93 VANGL1 MTRF1 MYLK TNS2 PIGR SUGCT NFE2L3 SGK2 MYH6 ARSL LRRC17 NDUFAF4 IDI1 ZNF800 ZNF852 ERP27 TIMM10 MTIF2 HEPHL1 KCNMB2 SLC50A1 EBI3 SPATA6L EPHA8 RBM45 SLC19A2 ATP6V1G1 KIF9 CINP CHKA SERPINB13 ZNF350 C6orf52 MRC1 NDUFA12 CFI NANOG PMP2 CARNS1 GOLGA6A CYP2S1 POGLUT1 HLX ZNF225 CDT1 ALDH1A2 SLC9B1 HSPBAP1 RHEBL1 MRPL1 MPZL3 UXS1 MFN1 LCA5L WIPF1 COL19A1 GALNT12 H2AC20 TMEM171 HMBS ADA SUV39H2 TMEM52 ANP32B RIOX1 CFAP46 VHL KIF23 CNOT10 ARAP3 SLC26A6 BRCA1 TIPARP UFD1 GCH1 FAAH2 ZNF536 CMTM6 PRXL2C ABCB4 ANXA3 GSTZ1 LTBR PIGV PIK3C3 PLEKHH1 HCRTR1 CARD8 VANGL2 AXL CAPN14 FAM124A STC1 UQCC3 CCDC127 LAMA4 ITGAE ZNF160 POLR1E IHO1 ANKRD31 LGALS4 PALD1 SMO PRTG RWDD2A ABCA8 PXDC1 ITGA9 ADAMTS15 PCID2 FAT4 ARHGAP31 RNF213 NPHP1 CDKN1A RRP1B CDH1 LARS2 OXCT2 ZNF132 PDE3A ZNRD2 EDA2R SPSB1 AASDH ZNF354A MCM2 FAM222A SPINK5 EOGT PPEF1 CDON PLCB3 LEKR1 TANGO6 SIPA1 APBA3 RUNX2 MICALL2 HPS5 ZNF493 ASRGL1 LRBA TRHR AFG2B DUS3L SHROOM3 CPAP INKA1 PLVAP SLC4A5 RSL1D1 CD163L1 ILDR2 MXRA5 SP7 ABCC3 PRSS16 TENT5A TERB1 CEP57L1 FIGNL2 TOPBP1 ZNF596 PLXNC1 SLC22A14 BOC GMFG P4HA3 ACSF3 TRPM8 SNAP23 CEMIP2 CEP70 SH3RF2 ACTN1 TNIP2 TPTE2 TYW5 C1orf105 SRPK3 TMEM143 GMNN DOP1A SHCBP1 IMPACT SENP2 F2RL2 SPPL2A TCAIM HECTD2 IFI27 KLHDC4 FIRRM SRSF6 KLHL5 ZNF239 DBNDD2 USP15 NAGPA THYN1 DNAJB11 CTSS SLC35F4 ANXA2 TRDMT1 NPDC1 PDZRN4 MIMS1 STOX1 PGBD1 PRSS55 SYDE1 PEX13 VIT DSC3 SPATA31G1 SDR42E1 TMEM17 AHCTF1 FUCA1 PLCB2 PMFBP1 PAEP LCA5 GPR3 PIK3CD PSMA6 HDX SLC35D1 XRCC3 TBCD SLC2A11 CRB1 C9orf85 DSC1 IARS1 CHAD ALYREF MRPS21 RPIA FADS1 SIGLEC9 KL ITGA10 TNFRSF19 PTPRD ESPL1 FRMD4B NME3 TRIP10 EIF2D SLC2A10 PTGFR CFAP92 MPZL1 ABCB10 LRIT3 BRINP3 ATG9B PADI2 ZSCAN10 GPR26 SPMIP7 ZNF629 FKBP7 CHD7 IQGAP1 GPC4 WFIKKN1 EFEMP1 LY75 CPD SPATA1 C3orf52 SLC25A28 FRRS1 STKLD1 TADA1 VSIG10L CCND1 RCOR1 MSS51 CYP1B1 CD247 COMMD9 SLC25A20 LITAF FGF7 DORIP1 DEPDC1B PUS10 NAALAD2 NRROS KIF14 LRRC53 TRIM56 FAM227B TTC23L FES SFXN4 C15orf40 TMC3 IGF1 ETV4 ZNRF2 COL11A1 RCC1 NKX1-2 CCDC141 C17orf58 PPIL6 APLF MTMR12 EIF2AK3 MIPEP PPIC COL24A1 WDSUB1 LIPC PLAG1 NPIPB2 ARAP2 RRH SMC5 SWAP70 SEC14L5 ZNF311 WRAP53 SLC5A8 CD300LF FTSJ3 MISO1 CDK15 SLC25A17 ZNF222 DNAJB5 PRSS21 DCUN1D3 ZNF442 CSDC2 HAGHL PCDHA9 POPDC1 RAD21L1 FRMPD2 CD109 TMEM150A CCDC66 NUP85 CRIP3 AIRE RPP40 ZSCAN23 PNPLA4 C12orf42 CCDC88B LBR SULF2 CDK12 PCGF3 OVOL1 MRM1 MREG DLL1 ANXA5 DUS2 ASPM NR2E1 SLC35D4 BORCS7 SCML2 COQ10B REEP3 DENND1C SLC25A35 POLR1B ZNF846 CCDC62 GGH PRKX SLC26A5 NECTIN4 NDN PANK2 ZFP36L1 PDSS1 TRHDE CIMIP5 ZNF235 FOSL1 TTC19 FEM1C ANGEL2 TBC1D1 SLC2A6 GGCX RASGRP2 KCNJ10 TMEM135 FUS PCDHA12 ATP11C HRH2 INPP5A ZNF555 SLC9B2 DVL2 COX6C PIWIL1 NPC1 REST FANCG MANEA MAN1A1 PJVK GPR83 SNX11 TEK TCP11 ZNF804B CXCR4 ADAM9 ZNF221 KATNA1 TYW2 TOR3A ADAMTSL3 MAP3K6 LAMA2 SFT2D1 TTLL4 FGD3 COL6A2 PACSIN3 ACTN2 IL20RA EIF2B3 MAT1A FYCO1 ZNF502 ZNF83 CCN5 CCNH C12orf56 C1QTNF2 SCTR HMGN2 TEP1 CSAD AKR1E2 CARD10 SETDB2 RNF43 PNP CATSPER2 CALCOCO2 ZNF559 SNX20 MYL10 CPSF4 SPATS1 LYPD6B IGLL1 URB2 DPY19L3 GAS1 C4orf46 RTEL1 KLHL17 CCDC88C DCAF8 ELOVL2 BBOF1 CCNF PRKCQ LACTB2 PRSS22 RPL22 WRN PIGP CA13 PLEKHA5 PDZD7 ANAPC10 ZNF836 TGFBR1 NDST3 NPR1 VSIG1 KIAA0825 KIF6 ZNF607 WDR54 TBCEL ZNF614 C1S CFAP418 ZNF343 CCNE1 FAR2 CASR C16orf96 CCDC60 TREML2 SYPL2 SWT1 PRCD UQCC5 MST1R RRAS2 TSACC FAH GTF2B F10 CERKL MPV17L2 COL5A2 ALPL ENDOG HENMT1 ZNF233 MAB21L3 TRIM11 CTSC HEATR3 CNTN5 NR1I2 AS3MT MEDAG ATAD2B NBPF4 RGS9 DAAM2 CCDC77 CREB3L3 CDC25A ARSI ECT2 RTKN2 SCUBE2 MAP1LC3B2 ALOXE3 PPIA CCNE2 RIN3 LRRIQ3 IL13RA1 SEPSECS PARP11 MAOA TMEM132E CLCA2 C2orf76 SERAC1 KLF3 ARHGAP1 COL9A1 TMCO6 AKR1C1 SLC35G2 MIS18A DNAAF8 FBXL13 MSN TNXB EXT2 RAB40AL NEK8 ZNF395 AIRIM AIM2 ZNF57 SHISA3 TMEM87A ZNF429 PACRG GEN1 BCKDHB C1RL ATP5MC3 ZNF774 ZFP69 CTNNA3 IFFO2 ZNF776 PLEK KLHL33 ZSCAN26 LRIG3 C1D CCDC122 FKTN AOPEP FGF2 CTNS SRR APBB1IP RGS22 POLR3G TERF1 CTSK PDLIM1 ORC5 FAM221B GPR137 PREB CYBRD1 VPS28 PGCKA1 HAAO SLFN13 ERI1 SERPINB8 TRAF4 CERCAM APH1B SMPD1 APRT LACC1 HK3 LASP1NB RIGI ALDH6A1 CBLN4 TIMM22 ZNF669 RRP9 SMYD3 CYP17A1 SURF2 HJURP IFT88 HSD17B8 NME5 HLA-DOA MAP2K6 CYYR1 NXT2 THTPA ITGAM ANKHD1 EPHB1 SLC12A3 RHBDF1
